Paper: PMC7131892 (part 171 of 222)
Gene lists read by software from the paper's tables and supplementary files (Rummagene). Names were converted to human gene symbols, whatever the organism studied; row order is not kept.

Column: NIHMS1554664-supplement-Sup_DataSet_2.xlsx-Disorder-associated_genes-MDD
Caption: genes (FDR<0.05) was comparable between H-MAGMA and cMAGMA (Extended Data Fig. 1b, Supplementary Data 1–**2**)  Supplementary Data 2 Brain disorder risk genes identified by H-MAGMA
Genes (1690): A1BG, ABCA12, ABCA5, ABCC2, ABCF1, ABCG4, ABHD11, ABHD14B, ABHD5, ABI3BP, ABLIM1, ABT1, ACACB, ACAP1, ACKR5, ACMSD, ACOT13, ACOT8, ACP2, ACSM1, ACTB, ACTL8, ACTR1A, ACTR1B, ACVRL1, ACYP2, ADAM2, ADAMTS9, ADAP1, ADARB1, ADAT2, ADGRB1, ADGRG7, ADIPOQ, ADK, ADRA1B, ADSL, ADTRP, AFAP1, AGBL2, AGBL4, AGPAT1, AHCTF1, AHNAK, AIG1, AIPL1, AKAP5, AKAP6, AKT3, ALAS1, ALG10B, ALG3, ALLC, AMIGO3, AMN, AMN1, AMT, AMZ2, ANAPC5, ANGPTL2, ANKHD1, ANKIB1, ANKK1, ANKRD33, ANKRD36, ANKRD36C, ANKRD39, ANKRD45, ANKS1B, ANKZF1, ANO10, ANO4, ANO5, AP3B1, AP3M1, APAF1, APBA2, APBB1IP, APBB3, APCDD1L, APEH, APH1B, APOH, AREL1, ARFGAP2, ARHGAP19, ARHGAP26, ARHGAP40, ARHGEF17, ARHGEF25, ARHGEF38, ARHGEF7, ARID3B, ARID5A, ARIH2, ARL14EP, ARL17A, ARL3, ARMC1, ARMH3, ARNT, ARPC5L, ARSG, ARVCF, AS3MT, ASAP1, ASB13, ASCC3, ASIC3, ASRGL1, ASTL, ATAT1, ATF6B, ATG13, ATG2A, ATP11A, ATP1A3, ATP1B1, ATP5IF1, ATP5MG, ATP5MK, ATP6V0A2, ATP6V1G2, ATP6V1G3, ATRIP, ATRNL1, ATXN1, AUNIP, AURKB, AVPR1B, AXIN1, B3GALT2, B3GLCT, B4GALNT1, BABAM2, BACH1, BAG3, BAG5, BAG6, BANK1, BAZ2A, BBS1, BCL11A, BCLAF1, BDNF, BEND4, BHLHE22, BICD1, BICRA, BLK, BLTP3B, BMERB1, BMP8B, BNC2, BOLL, BORCS7, BORCS8-MEF2B, BRAF, BRAT1, BRD10, BRINP3, BRMS1, BSN, BSND, BTAF1, BTBD7, BTG3, BTN1A1, BTN2A1, BTN2A2, BTN3A1, BTN3A2, BTN3A3, C10orf95, C18orf54, C1GALT1, C1QTNF1, C1QTNF4, C20orf202, C21orf140, C2CD5, C3orf62, C5orf34, C6orf15, C7orf57, CABP1, CACNA1I, CACNB2, CADM1, CALHM1, CALHM2, CALHM3, CALM3, CALN1, CAMK2N2, CAMKK2, CAMKV, CAMP, CAMTA1, CAPN1, CAPN13, CAPRIN2, CARD18, CARD19, CARMIL1, CASC3, CASZ1, CBLL1, CBY3, CC2D2A, CCDC14, CCDC149, CCDC150, CCDC152, CCDC169, CCDC169-SOHLH2, CCDC171, CCDC32, CCDC71, CCDC71L, CCDC91, CCDC92, CCIN, CCL26, CCNH, CCS, CCSAP, CCSER1, CD247, CD320, CD3D, CD40, CD8A, CD8B, CDA, CDC123, CDC25A, CDC25C, CDC42BPA, CDC42BPB, CDC45, CDC50A, CDCA7, CDCP2, CDH13, CDH18, CDH22, CDH9, CDHR4, CDK12, CDK14, CDSN, CELF1, CELF2, CELF4, CELSR3, CEMIP2, CENATAC, CENPK, CEP170, CEP19, CEP43, CEP57L1, CEP97, CES5A, CFAP276, CFAP46, CFHR2, CGAS, CHADL, CHD1L, CHD6, CHLSN, CHMP2B, CHMP3, CHMP6, CHRDL2, CHRM1, CHST4, CIAO2A, CIMIP7, CINP, CKAP5, CKB, CLDN3, CLIP2, CLOCK, CLPB, CLRN1, CMAS, CNIH3, CNMD, CNNM2, CNOT12, CNPPD1, CNTF, CNTLN, CNTN5, COA1, COA7, COA8, COG5, COL11A2, COL20A1, COL7A1, COL9A1, COMT, COPB1, COQ2, COQ5, COQ8A, COX5B, COX6A1, COX8A, CPEB3, CPN1, CPNE8, CPO, CPPED1, CPSF7, CPXM2, CRB1, CREG1, CRTAM, CRYL1, CRYM, CSF3, CSF3R, CSKMT, CSMD1, CSMD3, CSNK1D, CST6, CSTPP1, CTC1, CTDP1, CTNNA1, CTNNA3, CTNND1, CTNND2, CTR9, CTSC, CTSF, CTTNBP2, CUEDC2, CUL7, CWC27, CXADR, CXCR5, CXXC4, CXXC5, CYP17A1, CYP19A1, CYP2W1, CYP7B1, CYRIB, CYSTM1, DAG1, DAGLA, DAP, DAPL1, DAXX, DCAF4L1, DCBLD1, DCC, DCDC1, DCDC2, DCP2, DDB2, DDX18, DDX27, DDX31, DDX39B, DDX6, DEF8, DEFB129, DENND10, DENND1A, DENND1B, DENND4A, DGCR6L, DGCR8, DGKZ, DGLUCY, DHX16, DIMT1, DIO1, DIS3, DIS3L, DLD, DLST, DLX1, DMRTA2, DMXL2, DNAH1, DNAH10, DNAJC11, DND1, DNM1L, DNMBP, DOCK6, DPF2, DPH1, DPP3, DPP8, DPPA2, DPPA4, DPT, DPYSL4, DRD1, DRD2, DRD3, DSC1, DSG3, DSG4, DSTYK, DTD1, DTNA, DTX3, DUSP10, DUSP2, DUSP29, DUSP6, DYNC1H1, DYNLL1, EAPP, EFHC1, EGR2, EIF2AK1, EIF2B5, EIF3D, EIF3K, EIF4G1, EIF4G2, EIF4G3, EIF5, EIPR1, ELAVL2, ELAVL4, ELFN1, ELP3, ELP4, EMCN, EMILIN3, EML3, EML6, ENC1, ENOPH1, ENTPD5, EP300, EPHA6, EPHB1, EPHB2, EPS15, ERBB4, ERC2, ERCC8, ERICH3, ERRFI1, ESYT2, ETFDH, ETV7, EXO5, EXOC3L4, EXOC4, EXT1, EYS, F2, FAAP100, FADS1, FADS2, FAHD2A, FAHD2B, FAM120A, FAM120AOS, FAM124A, FAM131A, FAM178B, FAM180B, FAM185A, FAM193A, FAM20C, FAM222A, FAM90A26, FARS2, FARSB, FASTK, FBLN7, FBXL13, FBXL5, FBXO21, FBXO25, FBXO4, FCF1, FCGR3A, FCRL3, FDFT1, FEN1, FES, FEZ1, FGD3, FGF11, FGF8, FHIP2A, FHIT, FIBP, FIGN, FILIP1, FKBP9, FLOT1, FLRT1, FMN2, FMNL2, FNBP4, FNIP2, FOLH1, FOSL2, FOXA1, FOXK2, FOXO3, FOXP1, FOXP2, FRAT1, FRAT2, FREM1, FRMD3, FRMD4B, FRMD8, FRMPD1, FSHB, FSTL3, FUBP3, FUCA1, FXYD2, GABBR1, GABPB1, GABRA1, GAL3ST3, GALNT17, GAPVD1, GARIN6, GDAP2, GFAP, GFRA4, GINM1, GIT2, GJA10, GLDC, GLS, GLS2, GLT8D1, GLTP, GLYCTK, GMEB1, GMPPB, GMPR, GNAO1, GNE, GNL3, GOLGA1, GON7, GOSR2, GPA33, GPAM, GPAT2, GPC6, GPD1L, GPER1, GPM6A, GPR151, GPR18, GPR26, GPRIN3, GPX1, GPX7, GRID2, GRID2IP, GRIK2, GRIK3, GRIN2A, GRK4, GRM4, GRM5, GSDMC, GTF2IRD1, GTF3C4, H1-1, H1-2, H1-3, H1-5, H1-6, H2AC11, H2AC13, H2AC6, H2AC7, H2BC11, H2BC12, H2BC13, H2BC15, H2BC5, H3C12, H4C11, H4C2, H4C3, H4C8, HACD3, HARS1, HARS2, HBEGF, HBP1, HCN1, HDAC4, HECTD2, HECW1, HERC1, HERC4, HEXD, HFE, HIP1, HIVEP1, HIVEP2, HLA-B, HLA-DOB, HLA-DQA1, HLA-DQB1, HLA-DRA, HLA-F, HMGA1, HMGN2, HMGN4, HNF1A, HNRNPD, HNRNPDL, HNRNPH1, HOMER1, HP1BP3, HPS6, HSPA1A, HSPA1L, HSPA5, HSPA9, HSPB8, HSPD1, HSPE1, HSPE1-MOB4, HSPH1, HTR1B, HTT, HYAL1, IBTK, ICAM4, IDE, IDH3B, IFI44L, IFT27, IFT57, IGDCC4, IGLON5, IGSF11, IGSF21, IGSF6, IHO1, IK, IL13, IL23A, IL23R, IL36R, IMMT, IMPA1, IMPDH1, IMPDH2, IMPG2, INA, INCENP, INPP4B, INPP5A, INPP5F, INSYN1, INTS1, INTS14, INTS2, INTS5, IP6K1, IP6K2, IPPK, IQCE, IQCF3, IQSEC3, IRF2BP2, IRX2, ISLR, ITGBL1, ITIH1, ITIH3, ITIH4, ITPK1, ITPKB, ITPR3, JADE1, JAKMIP1, JAKMIP3, JAML, JMY, JUND, KANSL1, KANSL3, KAT6A, KAT6B, KATNA1, KCNC1, KCNF1, KCNK13, KCNK4, KCNK7, KCNN2, KCNQ2, KDM1A, KDM6B, KIAA0232, KIAA0825, KIAA1143, KIF11, KIF15, KIF17, KIF26B, KIF2A, KIF5A, KLC1, KLF12, KLF7, KLHDC8B, KMO, KMT2A, KNCN, KNSTRN, KRTAP10-4, KRTAP19-8, KRTAP25-1, L3MBTL2, L3MBTL3, L3MBTL4, LACTB, LAMA2, LAMB2, LARP1, LARP6, LARS1, LASP1, LATS1, LCORL, LDB1, LDLR, LEMD2, LETMD1, LHX2, LHX9, LIMK1, LIN52, LINGO3, LIPH, LMAN2L, LMBRD2, LMO4, LMTK1, LMTK3, LNP1, LPIN3, LPXN, LRFN2, LRFN5, LRP10, LRP4, LRP8, LRRC10B, LRRC30, LRRC49, LRRC53, LRRTM2, LSAMP, LSMEM2, LST1, LTBP2, LTBP3, LY6G5C, LY6H, LYRM4, LYSET, LYSMD2, LYST, MACO1, MACROD1, MAD1L1, MADD, MAFK, MAGI1, MAGI2, MAK, MAMDC2, MAML3, MAN1A2, MANEA, MAP2K1, MAP3K13, MAP3K7, MAP4K1, MAP4K2, MAPK8IP1, MAPKAP1, MAPRE2, MARK3, MASP1, MATCAP2, MATR3, MBD2, MBD3L3, MCEE, MCHR2, MCTP1, MDC1, MDFIC, MDH1, MDH2, MDN1, MED1, MED19, MED24, MEF2C, MEGF10, MEGF11, MEI4, MELK, MEOX2, MEP1B, METRNL, METTL16, METTL9, MEX3C, MFHAS1, MGAT4C, MGST2, MGST3, MICA, MICB, MIEF2, MIER1, MLEC, MLKL, MLN, MLXIPL, MMAB, MMP9, MOK, MON1A, MORC1, MPPED2, MPZL2, MPZL3, MR1, MRPL11, MRPL35, MRPL9, MRTFA, MSANTD2, MSI1, MSRA, MST1, MST1R, MTA2, MTCH2, MTERF1, MTHFD1, MTRES1, MTRFR, MUC4, MUSTN1, MVK, MXD4, MYBPC3, MYCN, MYO1A, MYO3A, MYO5A, MYPN, MYRF, MYT1, MYT1L, MZB1, MZF1, NAA11, NAA40, NABP2, NACA, NALCN, NAV2, NBPF12, NCAM1, NCAPG, NCAPH, NCF1, NCF4, NCKIPSD, NCOA2, NCOA5, NCOR2, NDFIP2, NDUFA7, NDUFAF1, NDUFAF2, NDUFAF3, NDUFS3, NDUFS4, NECTIN3, NEGR1, NEIL2, NEK4, NEK9, NELFA, NEMP1, NFIB, NFKBIA, NFKBIL1, NHEJ1, NICN1, NICOL1, NINJ1, NISCH, NKAIN3, NKAPL, NOC4L, NOL4, NOLC1, NOMO1, NOMO3, NOS1, NOS1AP, NOTCH4, NOX4, NPAS4, NPIPA1, NPIPB11, NPIPB3, NPTX2, NPY2R, NR1H3, NR2C2AP, NR2F1, NR4A1, NR5A1, NR6A1, NRDC, NRG1, NRG2, NRM, NRXN1, NSD2, NT5C2, NT5C3A, NT5DC2, NUP133, NUP160, NUP43, NUTM2F, NXPE2, NYAP2, OASL, OCIAD1, OCSTAMP, ODAD2, OLA1, OLFML2A, OPALIN, OPRD1, OR10D3, OR10W1, OR11H6, OR12D3, OR1S2, OR2B2, OR4A47, OR4B1, OR4C5, OR4C6, OR4S1, OR4X1, OR52N2, OR5AP2, OR5AR1, OR5B12, OR5B2, OR5B21, OR5I1, OR6K2, OR8D1, OR9Q1, ORC1, OS9, OSBPL3, OSTM1, OTOA, OTP, OTUB1, OTX1, OVCA2, OXCT1, OXT, P2RX3, P2RX4, P2RX7, P2RY12, P4HTM, PAN2, PANX3, PAPPA2, PAQR7, PARK7, PARL, PARN, PARP12, PARVG, PAX5, PAX6, PBRM1, PBX3, PCBP2, PCBP4, PCDH8, PCDHA1, PCDHA3, PCDHA4, PCDHA5, PCDHA7, PCDHA8, PCDHA9, PCDHB2, PCDHB3, PCDHB5, PCGF6, PCLO, PCMT1, PCMTD2, PCNP, PCNX1, PDCD10, PDCD11, PDCL2, PDE1C, PDE3A, PDE4B, PDE7A, PDE8B, PDP1, PEAK1, PEBP1, PELI1, PELI3, PER1, PER3, PEX2, PEX3, PEX7, PFDN1, PFKFB4, PFKL, PGAM5, PGAP1, PGBD1, PGM3, PHACTR4, PHF19, PHF21A, PHF7, PHLDB1, PHTF1, PI16, PI4KB, PIF1, PIKFYVE, PILRA, PINX1, PIP4K2C, PIP4P2, PITPNM2, PITX3, PKHD1, PKP2, PLA2G10, PLA2R1, PLAC8L1, PLCB3, PLCG1, PLCH1, PLCL1, PLEKHO2, PLET1, PML, PMPCB, PODXL, POGK, POGZ, POLA2, POLE, POLQ, POM121L2, POSTN, POU2F1, POU5F2, POU6F2, PPID, PPP1R16B, PPP1R18, PPP1R3A, PPP2R2B, PPP2R2D, PPP3CC, PPP6C, PPRC1, PPWD1, PRAMEF20, PRDM11, PRDX3, PRDX6, PRELID2, PRG2, PRG3, PRH1, PRIMA1, PRKAR1A, PRKAR2A, PRKAR2B, PRKCA, PRKCD, PRKD1, PRKRIP1, PRMT6, PRORP, PROX2, PRP4K, PRPF40A, PRR27, PRR4, PRSS16, PRSS35, PSD, PSD2, PSEN2, PSMA2, PSMA6, PSMB4, PSMB7, PSMC1, PSMC3, PSME4, PSORS1C1, PSORS1C2, PSTPIP1, PTAR1, PTBP2, PTBP3, PTH2R, PTK6, PTPA, PTPMT1, PTPRD, PTPRG, PTPRJ, PTPRN2, PURA, PUS1, PXDN, QRICH1, QTGAL, QTMAN, RAB11FIP3, RAB11FIP5, RAB12, RAB1B, RAB27B, RAB38, RAB3A, RAB3B, RAB4A, RABEPK, RABGAP1, RALGPS1, RANGAP1, RAP1A, RAP2A, RAPGEF2, RAPGEFL1, RAPSN, RARG, RASA1, RASA3, RASGRP1, RASSF1, RAVER1, RBKS, RBL1, RBM12B, RBM14, RBM14-RBM4, RBM24, RBM26, RBM27, RBM4, RBM46, RBM4B, RBM5, RBM6, RBMS1, RBMS2, RBX1, RCC1, RCN1, RCOR1, REDIC1, REEP1, REEP5, RELCH, RELT, RERE, REST, RETNLB, RETREG2, REV3L, RFC5, RFT1, RFTN2, RFXAP, RGPD1, RGS17, RGS18, RGS6, RHBDD1, RHCG, RHOA, RHOT1, RHPN2, RIIAD1, RIMOC1, RIMS3, RMDN3, RMND5A, RNASE10, RNF10, RNF123, RNF149, RNF157, RNF19B, RNF39, RNF41, RNF7, ROM1, ROS1, RPA1, RPEL1, RPL11, RPL19, RPL24, RPL4, RPS19BP1, RPS28, RPS6KA5, RRP9, RSPO1, RSRC1, RTN3, RTN4, RTN4RL2, RTP2, RXFP2, SAFB2, SAMD3, SAMD5, SAMD8, SASH1, SAT2, SCAI, SCARB1, SCN4B, SCP2, SCRT2, SCYL2, SDCCAG8, SDHAF2, SDK1, SDS, SEC16B, SEC31A, SELENBP1, SELENOH, SELENOP, SEMA3F, SEMA3G, SEMA4C, SEMA5B, SEMA6D, SENP6, SERPINC1, SESN1, SETD5, SF3A3, SFMBT1, SFXN2, SGCZ, SGIP1, SGPP1, SH2B2, SH3GL1, SH3RF3, SHANK2, SHISA5, SHISAL2A, SHISAL2B, SHOX2, SIL1, SLC12A5, SLC15A5, SLC16A6, SLC17A1, SLC17A2, SLC17A3, SLC17A4, SLC17A6, SLC22A11, SLC22A8, SLC24A1, SLC24A3, SLC25A20, SLC25A45, SLC26A4, SLC26A9, SLC27A5, SLC28A2, SLC30A6, SLC30A9, SLC35D1, SLC35H1, SLC39A13, SLC39A14, SLC39A8, SLC39A9, SLC43A1, SLC44A4, SLC4A9, SLC5A3, SLC60A1, SLC66A2, SLC71A2, SLCO5A1, SLF1, SLIT1, SLX9, SMAD9, SMCR8, SMIM15, SMIM2, SMOX, SMYD2, SNAPC3, SNAPC5, SNRK, SNRNP200, SNRNP48, SNRPC, SNX16, SNX27, SNX29, SNX3, SNX32, SORCS3, SOWAHB, SOX1, SOX11, SOX18, SOX5, SOX6, SP4, SPART, SPAST, SPATS2L, SPCS1, SPCS2, SPEF1, SPI1, SPINDOC, SPOCK3, SPPL3, SPTBN4, SQSTM1, SRD5A3, SREK1, SREK1IP1, SRRM3, SRRM4, SSBP3, SSBP4, SSR1, SSRP1, ST13, ST3GAL2, STAB1, STARD5, STARD7, STIMATE, STIMATE-MUSTN1, STK17A, STK24, STK32A, STK32C, STOML1, STRA6, STRBP, STT3B, SUCNR1, SUDS3, SUGP2, SUN1, SURF4, SV2B, SYNE2, SYT10, SYT4, TACC3, TACO1, TADA1, TAF12, TAF5, TAGLN3, TAL1, TANGO2, TAOK2, TAOK3, TAP1, TAPBP, TARBP1, TAS2R50, TBC1D14, TBC1D21, TBC1D9B, TBCA, TBCD, TBL1XR1, TCAIM, TCEANC2, TCERG1, TCF19, TCF23, TCF4, TCTA, TDP1, TENM2, TEX19, TFAP2B, TFAP2D, TFB2M, TGFA, TGM4, THAP9, THEMIS2, THRA, THSD7A, THUMPD3, TIAL1, TIMM10, TKT, TLK2, TLL2, TLX1, TMCC2, TMCO5A, TMEM106B, TMEM107, TMEM123, TMEM127, TMEM132D, TMEM161B, TMEM163, TMEM165, TMEM17, TMEM178B, TMEM200C, TMEM219, TMEM258, TMEM270, TMEM42, TMEM61, TMEM89, TMOD2, TMPRSS13, TMPRSS5, TMTC2, TMX2, TNF, TNFRSF9, TNKS, TNN, TNNC2, TNNI3K, TNR, TNRC6B, TNXB, TOP3A, TOPAZ1, TP53I11, TRAF1, TRAF3, TRAIP, TRAM2, TRANK1, TRAPPC12, TRAPPC13, TRAPPC8, TRAT1, TRIB1, TRIM27, TRIM32, TRIM38, TRIM49, TRIM49B, TRIM49C, TRIM49D1, TRIM51, TRIM64B, TRIM64C, TRIM73, TRIM77, TRMT10A, TRMT10C, TRMT61A, TRNAU1AP, TRPM2, TRPM7, TRPS1, TRPV4, TSBP1, TSC2, TSPAN1, TSPAN5, TSTD2, TTC12, TTC28, TTI1, TUT4, TXNDC12, TYR, U2SURP, UBE2D2, UBE2L6, UBE2M, UBE3B, UBE4A, UBOX5, UBR7, UBXN1, UBXN6, UFL1, UGGT2, UNC119B, UNC79, UPF2, UQCC3, UQCRC1, URI1, USB1, USP3, USP4, USPL1, UTP20, VAMP2, VAV3, VCL, VEPH1, VPS51, VPS8, VRK2, VSIG10, VSTM2L, VSX2, VWA3A, VWA5B2, WBP1L, WDPCP, WDR25, WDR38, WDR45B, WDR5, WDR55, WDR72, WDR89, WIZ, WNT5A, WNT6, WSB2, XCL2, XKR6, XPNPEP3, XRCC3, XTBD1, YIF1A, YIPF4, YIPF5, YLPM1, YPEL4, YRDC, YTHDC2, ZBED11, ZBTB1, ZBTB11, ZBTB18, ZBTB20, ZBTB22, ZBTB25, ZBTB34, ZBTB43, ZBTB45, ZBTB46, ZC3H7B, ZDHHC21, ZDHHC24, ZDHHC5, ZDHHC8, ZEB2, ZFAND1, ZFHX4, ZFP69B, ZFYVE21, ZFYVE9, ZHX3, ZKSCAN3, ZKSCAN4, ZKSCAN7, ZKSCAN8, ZMAT2, ZNF132, ZNF165, ZNF184, ZNF197, ZNF24, ZNF319, ZNF322, ZNF324, ZNF324B, ZNF35, ZNF365, ZNF385D, ZNF391, ZNF396, ZNF397, ZNF408, ZNF410, ZNF423, ZNF445, ZNF446, ZNF462, ZNF501, ZNF511, ZNF547, ZNF584, ZNF586, ZNF589, ZNF596, ZNF605, ZNF608, ZNF638, ZNF660, ZNF684, ZNF695, ZNF782, ZNF79, ZNF800, ZNF83, ZNF852, ZNF93, ZNRD2, ZNRF3, ZNRF4, ZPBP, ZPLD1, ZSCAN12, ZSCAN16, ZSCAN22, ZSCAN23, ZSCAN30, ZSCAN31, ZSCAN5A, ZSCAN9, ZSWIM6, ZW10, ZWILCH

Column: NIHMS1554664-supplement-Sup_DataSet_2.xlsx-Disorder-associated_genes-AD
Caption: genes (FDR<0.05) was comparable between H-MAGMA and cMAGMA (Extended Data Fig. 1b, Supplementary Data 1–**2**)  Supplementary Data 2 Brain disorder risk genes identified by H-MAGMA
Genes (413): AARS1, ABCA7, ABCB9, ABHD16A, ABI2, ABI3, ACBD3, ACE, ACIN1, ADAMTS4, ADGRF5, AJUBA, ALDH1A2, ALDOA, ALOX15, ALPG, ALPP, ALS2, ANKHD1, ANPEP, AP1AR, AP4E1, AP4M1, APBB3, APC2, APH1B, APOA2, APOC1, APOC2, APOC4, APOE, APP, ARHGAP45, ARPC1B, ARPIN-AP3S2, ARRB2, ATP5MF, AURKA, AZGP1, BCAM, BCKDK, BCL3, BIN1, BMP7, BMPR2, BTNL2, C14orf93, C17orf107, C1orf116, C2, C4A, C4B, C4BPA, C4BPB, C5orf22, CA12, CACNA1S, CAMTA2, CARF, CARHSP1, CASP2, CBLC, CCDC25, CCDC6, CCDC62, CCDC81, CCDC85B, CCL28, CD2AP, CD2BP2, CD33, CDH24, CDIPT, CEACAM16, CEACAM19, CHLSN, CHRNA2, CHRNE, CKM, CLASRP, CLC, CLCN1, CLEC4M, CLIC1, CLNK, CLPTM1, CLU, CNN2, CNPY4, COPS6, CPSF4, CPVL, CR1, CR1L, CTF1, CTNNBL1, CTSW, CYSTM1, DAD1, DCTPP1, DDHD1, DDX19A, DEDD, DHX36, DMWD, DNAJB13, DOC2A, DOK3, DRAP1, DRC3, DRG2, DYRK3, EIF2D, EIF4E, EIF4EBP3, EIF4G3, ELMO1, EML2, ENAH, ENO3, EPC1, EPHA1, EPHX2, EPO, EPS8, ERCC1, ERCC2, ERCC3, ETFDH, FAM117B, FAM180B, FAM209A, FAM241A, FAM81A, FBXO46, FCER1G, FERMT2, FGF22, FIBP, FIMP1, FLNC, FNIP2, FOSB, FRY, FUS, FUT2, FUT6, GAL3ST4, GEMIN7, GID4, GIGYF2, GJC3, GLCCI1, GNGT2, GNPNAT1, GPC2, GPR149, GRIN3B, HIKESHI, HLA-B, HLA-DQA1, HLA-DQA2, HLA-DQB1, HLA-DRA, HLA-DRB1, HLA-DRB5, HMGB1, HP1BP3, HSD3B7, ICA1L, IDH2, IER5, IK, IKZF1, IL24, IL34, INCA1, INPP5D, IREB2, IRGC, ITGA2B, ITGAD, ITGAL, ITGAM, KAT8, KBTBD2, KCNN4, KCTD13, KIAA1755, KIF17, KIF1C, KIF22, KLC3, KLHDC9, KLK1, LACTB, LAMTOR4, LEFTY2, LGALS16, LSM2, LTA, LTBP3, LTBP4, LUC7L, LY6G6C, LY86, MAMSTR, MAPK3, MAPKAPK2, MARK4, MAZ, MCHR2, MCM6, MCM7, MED16, MEDAG, MESP2, MFAP3, MICA, MICB, MMP2, MPHOSPH10, MRC2, MRPL16, MS4A1, MS4A2, MS4A3, MS4A4A, MS4A4E, MS4A6A, MS4A6E, MSH5, MTSS2, MUCL1, MVP, MYBBP1A, NCR3, NDUFA12, NDUFAF6, NDUFS2, NDUFS3, NECTIN2, NKPD1, NOP58, NOTCH4, NPIPB11, NT5M, NUTM2E, NYAP1, OPA3, PAIP2B, PALM, PATL1, PCDHA9, PCP4L1, PDE4B, PDPR, PFDN1, PFKFB2, PGA3, PGM2L1, PICALM, PIGR, PIK3R2, PILRA, PLA2G2D, PLA2G7, PLCH1, PLEKHA1, PNPLA3, PPID, PPP1R13L, PPP1R37, PRL, PRMT5, PRR14, PRR23B, PRRC2A, PRSS23, PRSS36, PRSS53, PSMB6, PSMC3, PSORS1C2, PTK2B, PVR, PVRIG, RAB7A, RAB8B, RABEP1, RAI1, RAPSN, RASGEF1B, RBL1, RELB, RIN3, RNF40, RNF43, RPS27L, RSPH6A, RTN2, SC5D, SCARA3, SCARF1, SCIMP, SEPHS2, SERINC5, SETD1A, SEZ6, SEZ6L2, SH2D5, SIX5, SKIC2, SLC15A3, SLC24A4, SLC38A12, SLC39A13, SLC4A9, SLC52A1, SLC7A9, SLTM, SMG8, SMIM13, SNF8, SORL1, SPI1, SPINT4, SPMAP2L, SPN, SPNS3, SPPL2A, SRA1, SRCAP, SRP9, ST3GAL2, STAC3, STAG3, STX1B, STX3, STX4, STXBP4, STYX, SUPT4H1, SYMPK, TAOK2, TAS2R41, TAS2R60, TBX6, TCF3, TCN1, TERB1, THSD7A, TLCD3B, TLK2, TM4SF5, TMC4, TMEM106B, TMEM219, TMEM259, TMEM63A, TNPO3, TNXB, TOM1L2, TOMM40, TP53INP1, TRAPPC14, TRAPPC6A, TREM2, TRIM15, TRIM35, TRIM4, TSBP1, TSPAN33, TTI1, UBE2D2, UFC1, USF1, USP6, USP6NL, USP8, VDAC1, VKORC1, VPS33A, VSTM2L, WDR12, WDR93, WHR1, WWP2, YPEL3, ZFP3, ZGRF1, ZKSCAN1, ZKSCAN5, ZMYND15, ZNF227, ZNF232, ZNF296, ZNF3, ZNF629, ZNF638, ZNF646, ZNF652, ZNF655, ZNF668, ZNF688, ZNF710, ZNF747, ZNF749, ZNF771, ZNF789, ZNF843, ZSCAN21, ZSCAN25

Column: NIHMS1554664-supplement-Sup_DataSet_2.xlsx-Disorder-associated_genes-ALS
Caption: genes (FDR<0.05) was comparable between H-MAGMA and cMAGMA (Extended Data Fig. 1b, Supplementary Data 1–**2**)  Supplementary Data 2 Brain disorder risk genes identified by H-MAGMA
Genes (91): A1CF, ACLY, ANKRD52, AOPEP, ARHGAP27, ARL17B, ATRNL1, BAG6, BIRC5, BNIP3, C6orf15, C9orf72, CAPZA1, CCDC69, CIDEA, CNP, CPB2, CRHR1, DAP, DDX10, DERL2, DGLUCY, DNAJB1, EFTUD2, EIF2S2, ELMOD3, ERCC2, F2RL3, F5, FHIP2A, FKBP10, FMNL1, FNBP1, G2E3, GAS2L3, GFAP, GOLGA5, GON7, GP1BA, GPAM, GSS, GSTK1, HAP1, HBA2, HEATR5A, HECTD1, HPSE, HYAL4, IER5, IFNK, IFT74, IL16, KANSL1, KICS2, KIF18B, KLHL10, KLHL11, LRRC37A, MIS12, MOB3B, MOBP, MRTO4, MYH11, MYLK, NAB2, NSF, NT5C3B, NUBPL, NUP50, PARP14, PDCD10, PERP, PHYH, PIMREG, PLEKHM1, PLXNA4, PPP2R2D, PPP4R3A, PSORS1C1, RBKS, RBMS2, RHBDF1, RPL22L1, SPNS3, TBK1, TRIP11, USP20, VMA12, WASL, WIF1, ZNF232

Column: NIHMS1554664-supplement-Sup_DataSet_2.xlsx-Disorder-associated_genes-MS
Caption: genes (FDR<0.05) was comparable between H-MAGMA and cMAGMA (Extended Data Fig. 1b, Supplementary Data 1–**2**)  Supplementary Data 2 Brain disorder risk genes identified by H-MAGMA
Genes (472): ABCF1, ABHD16A, ACSL1, ACTR5, ADAMTSL5, AGAP2, AGER, AGPAT1, AIF1, ALDH3A2, ALDOA, AP2S1, AP5B1, APOM, ARHGAP9, ARRDC2, ATAT1, ATF6B, ATP6V1G2, AUTS2, AXL, B3GALT4, BACH2, BAG6, BAK1, BCL10, BCL9L, BMP8A, BMP8B, BRD2, BRDT, BRIX1, BTNL2, C19orf44, C1orf146, C2, C4A, C4B, C6orf15, C6orf47, C8orf88, CAGE1, CAPN1, CARD6, CARF, CCHCR1, CCN1, CCR4, CD86, CDC14A, CDC27, CDC73, CDCA5, CDIPT, CDK11A, CDK4, CDSN, CEP128, CFAP410, CFAP74, CFB, CFLAR, CGNL1, CHD1, CHERP, CHRM2, CHST10, CIITA, CIMAP1B, CKMT2, CLEC16A, CLIC1, CNOT12, COL11A2, CORIN, COX17, CPA3, CREB3L1, CRH, CSNK2B, CTDSP2, CTSC, CUTA, CXCR5, CXXC1, CYP21A2, CYP27B1, CYP2A13, DAXX, DDAH2, DDB1, DDR1, DDX39B, DENND4C, DEXI, DHRS4, DHX16, DIPK1A, DLEU7, DNMT1, DXO, EAF2, EEF1AKMT3, EGFL7, EGFL8, EHBP1L1, EHMT2, ELK3, ELOF1, EMID1, ENTHD1, ETV7, EVI5, EVPLL, EWSR1, FAM177A1, FANCE, FBLIM1, FBXO40, FCHSD1, FCRL1, FCRL3, FGB, FGF6, FGG, FHL3, FKBPL, FLOT1, FLT1, FOXC2, FRMD8, FTL, GABBR1, GAL3ST1, GALM, GALNT2, GALNT5, GALNT8, GDPD1, GEMIN6, GFI1, GLB1, GNB1, GNL1, GOSR2, GPANK1, GPC1, GPR88, GPSM3, GPX5, GRHL2, GRM4, GTF2H4, GTF2H5, GTF3C4, H4C11, HCLS1, HES5, HLA-A, HLA-B, HLA-C, HLA-DMA, HLA-DMB, HLA-DOA, HLA-DOB, HLA-DPA1, HLA-DPB1, HLA-DQA1, HLA-DQA2, HLA-DQB1, HLA-DQB2, HLA-DRA, HLA-DRB1, HLA-DRB5, HLA-E, HLA-F, HLA-G, HSD11B1, HSD17B14, HSPA1A, HSPA1B, HSPA1L, IER3, IFNAR2, IKBIP, IKZF1, IL15RA, IL1R1, IL2RA, IL4, IL6, IL7R, ILDR1, IQCB1, ITPR3, KANK2, KAT5, KIF22, KIFC1, KL, KLF2, LGALS9C, LGR4, LHFPL4, LLGL1, LRRC25, LSM2, LST1, LTA, LTB, LTBR, LY6G5B, LY6G5C, LY6G6C, LY6G6D, LY6G6F, LYNX1, MAB21L3, MACF1, MAP3K11, MAS1L, MCCD1, MDC1, MED26, MEN1, METTL1, MICA, MICB, MIEF2, MMEL1, MMP23B, MMP8, MOG, MOK, MPIG6B, MPV17L2, MPZL1, MRNIP, MRPL24, MRPL9, MRPS18B, MSH5, MUC16, MUC21, MUC22, MUCL3, MUS81, MVP, MYLK2, MYMK, MYO15A, NAALADL1, NAPB, NCR3, NDUFA9, NEK9, NELFE, NEU1, NFKBIL1, NHLRC3, NIPA1, NOTCH4, NPIPB11, NPY1R, NRM, NUBP1, OR10C1, OR14J1, OR2B2, OR2H1, OR2H2, OR2J1, OR2J2, OR2J3, OR5M1, OR5V1, OR6N1, OVOL1, P2RX3, PAPOLG, PARP15, PBX2, PCDHGA12, PCDHGA5, PCDHGC3, PCLAF, PCMT1, PDE4C, PDE7B, PDS5B, PERP, PEX10, PFDN6, PFKFB3, PGBD1, PHF1, PHGDH, PLCL2, PLEK, PLEKHG1, POFUT1, POLQ, POLR1H, POM121L2, POU2AF2, POU5F1, PPM1F, PPP1R10, PPP1R11, PPP1R18, PPT2, PRCC, PRIMA1, PRKCZ, PRLR, PRM1, PRM2, PRM3, PROSER1, PRR11, PRR23D2, PRR3, PRRC2A, PRRT1, PRRT2, PRSS16, PRXL2B, PSMB8, PSMB9, PSORS1C1, PSORS1C2, PTER, PTPN1, PTRHD1, RBBP6, RBM17, RBM46, RBMS1, RELA, REM2, RGS1, RHBDL2, RIIAD1, RING1, RMI2, RNASEH2B, RNF19A, RNF39, RNF5, RNFT1, RPA1, RPL5, RPP21, RPRML, RPS18, RPS6KB1, RPS8, RPUSD1, RTL10, RTN4RL2, RWDD2B, RXRB, SAPCD1, SART1, SCYL1, SEMA4F, SFTA2, SHMT1, SIPA1, SKIC2, SLC22A17, SLC25A3, SLC25A45, SLC26A7, SLC29A1, SLC35E1, SLC35E2B, SLC44A4, SLC6A13, SLC7A6, SMCR8, SMPD3, SMTNL1, SNRNP35, SNX15, SNX22, SNX29, SNX32, SOCS1, SOCS2, SOX1, SP110, SPATA7, SPEF2, SPN, SPNS1, SRARP, SSRP1, STAT4, STMN2, SUCNR1, SYNGAP1, SYTL3, TANGO6, TANK, TAOK2, TAP1, TAP2, TAPBP, TBX21, TBX6, TCF19, TCF4, TGFBR3, TM7SF2, TMEM219, TMEM64, TMPPE, TNF, TNFRSF14, TNFRSF17, TNFRSF1A, TNP2, TNRC18, TNXB, TOP1, TOP3A, TRIM10, TRIM15, TRIM26, TRIM27, TRIM31, TRIM39, TRIM39-RPP21, TRIM40, TRIP12, TSBP1, TSFM, TTC34, TUBB, TUBD1, TXK, TXNDC11, UBD, USP5, VARS1, VARS2, VCL, VMP1, VPS52, VWA7, WDR20, WDR46, WHR1, WNT9B, YPEL1, ZBTB12, ZBTB9, ZC3H7A, ZFP57, ZMIZ1, ZNF100, ZNF311, ZNF322, ZNF438, ZNF546, ZNF560, ZNHIT6, ZNRD2, ZSCAN16, ZSCAN23, ZSCAN31

Column: NIHMS1554664-supplement-Sup_DataSet_2.xlsx-Disorder-associated_genes-PD
Caption: genes (FDR<0.05) was comparable between H-MAGMA and cMAGMA (Extended Data Fig. 1b, Supplementary Data 1–**2**)  Supplementary Data 2 Brain disorder risk genes identified by H-MAGMA
Genes (337): AADAC, ABCC5, ABCD2, ABHD6, ACBD4, ACO2, ADAM11, ADAM15, ADAR, ADD2, ADGRB3, AKT3, AMPD3, AMZ1, APPL2, ARHGAP27, ARL11, ARL17A, ARL17B, ASB1, ASF1A, ASPA, ASTL, ATF1, ATP11B, ATP6V1B1, ATXN2L, ATXN7L3, AVPR1B, B3GNT5, BCKDK, BPIFA2, CACNA1H, CAMK2G, CBFA2T2, CC2D2A, CCAR2, CCDC144A, CCDC149, CCDC158, CCNI, CCNT2, CCSER1, CD2BP2, CDC42, CDC42BPA, CDCA2, CDKL2, CEP85L, CFAP119, CIAO3, CLCN3, CLN8, CNTN1, CRAMP1, CREG2, CRHR1, CTF1, CTSB, CXCL9, CYRIB, DBF4B, DBH, DCST1, DCTPP1, DCUN1D1, DEK, DEPDC1B, DGKQ, DHX15, DISC1, DNASE1L3, DOC2A, DUSP29, DYRK1A, EFNA1, EFNA3, EFTUD2, EIF2B4, ELMO1, ELOVL7, ENPP5, EP300, ERCC8, ERGIC2, FAM171A2, FAM227B, FAM47E, FAM47E-STBD1, FBXL19, FBXO11, FBXW10B, FCGR3A, FDFT1, FGF20, FGFBP1, FGFRL1, FLNB, FMNL1, FOXA1, GAL, GALNT11, GALNTL5, GBA1, GFAP, GJC1, GPATCH8, GPNMB, GPR157, GPR87, GPRIN3, GTF3C2, H2AX, HAGH, HCAR3, HDAC5, HLA-DQA1, HLA-DQA2, HLA-DRA, HLA-DRB1, HRC, HSD3B7, ID2, IDUA, IFT172, IGSF9B, IKBIP, IL6R, INPP5F, IQCE, ITGA3, ITGAD, ITGAL, ITPA, ITPKB, JAM3, KANSL1, KAT8, KCNJ15, KCTD6, KDM3B, KIF18B, KLHL7, KNCN, KNTC1, KRTCAP3, LRRC2, LRRC37A, LRRC43, LRRK2, LY9, MALSU1, MAP4K4, MAPK10, MAPT, MARVELD3, MCF2L2, MCM9, MCMBP, MEIOB, MEIOC, METTL13, MGAT5, MICU3, MIPOL1, MMRN1, MPV17, MSH6, MSRB1, MUC19, NALF1, NCAPH, NCKAP1L, NCOR1, NCR1, NCR3, NDUFAF2, NECAB3, NEIL2, NOTCH4, NPIPB6, NPIPB7, NRBP1, NSF, NUBP2, NUCKS1, NUP42, OR1D2, OR2A25, P2RY12, P2RY14, PAX9, PDE6B, PDHB, PDK2, PDPK1, PEDS1-UBE2V1, PGGT1B, PIGG, PIK3R2, PKD1, PKIA, PLAU, PLCD3, PLEKHM1, POLR3H, PPEF2, PPM1G, PROM1, PRR14, PRRC2C, PRSS53, PSMC3IP, PTX4, RAB29, RBMS1, REEP2, RFX8, RGS10, RIPPLY3, RIT2, RNF144B, RNF149, RNF40, RPL3L, RPP14, RPS2, RUFY4, SCARB2, SCN8A, SDCBP2, SECISBP2L, SEPHS2, SETD1A, SEZ6L2, SH3GL2, SHE, SIPA1L2, SKIC2, SLC16A6, SLC25A24, SLC26A1, SLC26A9, SLC2A13, SLC30A3, SLC35D2, SLC35F6, SLC39A14, SLC41A1, SLC45A3, SLC45A4, SLC50A1, SLC60A1, SLC60A2, SLCO4C1, SLIT3, SMIM15, SNAP47, SNCA, SNTA1, SNX17, SNX20, SOX6, SPATA22, SPATA31H1, SPMIP5, SPPL2C, SRCAP, STEAP1B, STH, STK39, STUM, STX1B, STX3, STX4, SULT6B1, TAL1, TBC1D26, TBL3, TBX6, TDRD10, TENT4B, TGFBR2, TLCD3B, TMC8, TMEM163, TMEM175, TMEM87A, TMTC4, TOX3, TPSAB1, TPSG1, TRIM16, TRPV5, TSBP1, TSR3, TTC3, TTC6, TUBGCP6, TVP23C, TXNDC12, UBE2Q1, UBTF, USO1, VAMP4, VKORC1, VPS26C, WHR1, XPNPEP3, XPO1, YPEL3, ZBED11, ZBTB18, ZBTB7B, ZC3H7B, ZFP36L1, ZFYVE28, ZNF184, ZNF343, ZNF391, ZNF445, ZNF500, ZNF513, ZNF598, ZNF608, ZNF629, ZNF646, ZNF668, ZNF688, ZNF732, ZNF747, ZNF768, ZNF771, ZNF843, ZRANB3, ZSWIM6, ZSWIM7

Column: NIHMS1554664-supplement-Sup_DataSet_6.xlsx-GO_Neuron_ADHD-intersection
Caption: derived from cell-type specific H-MAGMA were involved in transcriptional regulation, neurogenesis, and synaptic transmission (**Supplementary Data 6**)  Supplementary Data 6 Gene ontologies of brain disorder risk genes based on neuronal and astrocytic H-MAGMA
Genes (196): ABCB4, ABCC8, ABHD5, ABL1, ACP3, AK2, ALS2, ANAPC4, ANK1, ANKIB1, ANLN, AP2B1, AP2S1, AQR, ARF5, ARHGAP33, ARID4A, BAD, BAX, BCAT1, BID, BRCA1, CACNA1G, CACNG4, CAMK1G, CAMK2A, CAMKK1, CAPN3, CASP10, CASP8, CASR, CAV1, CD38, CD4, CD44, CDC20, CDK6, CELF4, CELSR3, CFLAR, CFTR, CHMP2B, CPEB3, CPSF1, CREBBP, CRLF1, CRY1, CYP26B1, DCN, DCUN1D1, DDHD2, DHODH, DLX6, DPEP1, DPM1, EDN1, EED, EHD3, ENPP4, ERCC8, ERP44, FBXL3, FBXO7, FGFR2, FGR, FKBP4, FLT4, FOXC1, FUCA2, FUZ, FYN, GCLC, GGT5, HDAC4, HDAC9, HECW1, HEXB, HIPK2, HOXA11, HRH3, IFT88, IGF1, IL23A, ISL1, JARID2, KCNA10, KDM1A, KLHL22, KMT2E, KRIT1, LAP3, LASP1, LSG1, LTF, M6PR, MAD1L1, MAPK8IP2, MARCO, MARK4, MAST2, MATK, MBD3, MCOLN3, MEF2C, MRI1, MTFR1, MTMR7, MUSK, MYCBP2, MYH13, MYOC, NEDD4L, NFYA, NGFR, NIPAL2, NOP58, NR1H3, NR1H4, NTN1, OBP2A, P2RX7, PAF1, PAX6, PAX7, PDE4A, PDK4, PHF20, PICALM, PIGQ, PKD1, PLEKHB1, PLXND1, PNKP, POLA2, POLDIP2, POLR2B, POU2F2, PRDM1, PRKACA, PRKAR2B, PRKCQ, PUM2, RAB11A, RAB7A, RALA, RB1CC1, RBL1, RBM5, RETSAT, RHBDF1, RHOA, RNF4, ROPN1, ROS1, RPS6KA5, SARM1, SCFD1, SCN4A, SEC62, SEL1L, SEMA3F, SIRT2, SLC12A1, SLC17A7, SLC35H1, SNAI2, SNW1, SOX8, SPATA7, SREBF1, ST3GAL1, TAB2, TAC1, TBX5, TFAP2B, TFAP2D, TFPI, TIE1, TNFRSF1B, TRAPPC3, TRHDE, TSG101, UBE2K, UBR2, UPF1, USH1C, USP10, VAMP3, VIM, WDR37, WIZ, WNT16, WNT8A, ZBTB32, ZDHHC6, ZZZ3

Column: NIHMS1554664-supplement-Sup_DataSet_6.xlsx-GO_Neuron_ADHD-Unnamed_9
Genes (234): ABCC8, ABL1, ACAT1, ACVR1, ADRB1, AGO2, ALDH3B1, ALG1, ALS2, ANK1, APOB, ARFGEF2, ARHGAP33, ARHGAP44, ATXN7L3, AURKA, BID, BRCA1, BSN, CACNA2D2, CALB1, CALCA, CALCR, CALCRL, CAMK2B, CAPN3, CASR, CBARP, CC2D2A, CCNK, CD38, CD40, CD6, CDC20, CDC27, CDC45, CDHR2, CELSR3, CFH, CFLAR, CHD8, CHDH, CHMP2B, CHRNA1, COPZ2, CPEB3, CPS1, CREBBP, CTDP1, CYP26B1, DCN, DDX1, DGAT2, DNM1, DPEP1, DPH1, DPYSL2, DTNBP1, DVL2, EDN1, EHD3, ELAC2, ELOVL5, EML1, ENPP4, EPHA3, ERCC2, ERI1, ESR1, FBXL15, FBXW7, FGFR2, FKBP4, FKBP6, FLT4, FYN, FZR1, GALNT3, GCLM, GGT5, GHR, GNA11, GPC1, GRIK5, GSK3A, GUCA1A, HCN1, HDAC4, HECW1, HERPUD1, HEXB, HIPK2, HMOX1, HOXA11, HSPA5, IFNGR1, IFT80, IGF1, IL2, IL20RA, INPP5A, IP6K2, ITGB5, JARID2, JMJD6, KCNAB2, KCNK2, KDM1A, KDM4A, KMT2C, LASP1, LFNG, LIG3, LRP6, LTBP1, LUC7L, LYPLA2, MAD1L1, MARCO, MARK4, MAVS, MCAT, MCOLN3, MED24, MEF2C, MEOX1, MGST2, MKS1, MMP25, MRE11, MTA3, MYOC, MYOM2, NEDD4, NEDD4L, NFKB1, NME1-NME2, NOP58, NR1H3, NRCAM, NRP1, NSF, NTN1, NUP133, NUP160, OR5C1, PAFAH1B1, PARP3, PAX7, PDE4A, PDE8A, PDK2, PGLYRP1, PHF20, PHLPP2, PIAS2, PIGQ, PIH1D1, PIK3CB, PIK3R2, PKD1, PKN1, PLCH1, PLXND1, POLR2B, POLR2F, POLR2J, POU1F1, PRDM1, PRKAR2B, PRKCQ, PRKD2, PRODH, PTN, PTPN23, PTPRC, RAB18, RAD51, RALBP1, RBM5, RHBDF1, RHOA, RNF4, RPA3, RTF2, SAMD15, SARM1, SCIN, SCN4A, SDK2, SEMA3A, SERPINB1, SERPINB3, SERPINE2, SEZ6, SGO1, SIRT2, SLC24A1, SLC9A1, SLC9B1, SMARCE1, SNAI2, SNCAIP, SNRNP40, SNX11, SPATA7, SYT1, TAC1, TBX21, TFAP2B, TFPI, TGFB2, TNIP3, TNRC6C, TP53BP1, TSG101, TUSC2, TUSC3, UBE2D3, UBR5, UMPS, UPF1, USH1C, USP2, VAMP3, VIM, VMP1, VPS35, WIZ, XYLT2, ZC3H3, ZMYND10, ZMYND11, ZNF76

Column: NIHMS1554664-supplement-Sup_DataSet_6.xlsx-GO_Neuron_ADHD-Unnamed_10
Genes (252): ABCB4, ABCC2, ABL1, ACP3, ACSM3, ACTB, ACTN2, ACVR1, AKAP6, ANAPC15, AP2S1, APH1A, APOH, ARHGAP33, ARID4A, ASB4, ATP6V0A1, AURKA, B4GALT2, BAIAP2L1, BAIAP3, BAZ1B, BCCIP, BCLAF1, BMAL2, BRCA1, BRD1, CACNA1G, CACNA2D2, CALB1, CAMK1G, CAPN3, CAPZB, CASP8, CASR, CBL, CCDC88C, CD38, CD40, CD74, CDH1, CDK5, CDK6, CEACAM6, CHD8, CHMP2B, CHMP4B, CHPF2, CLK1, CNGB1, CNGB3, CNOT2, CPEB4, CPS1, CPSF1, CROCC, CRTC1, CTNNA2, CTTN, CYP27B1, CYP46A1, DAGLA, DDX20, DDX5, DHX8, DKK3, DLG1, DLX6, DRD4, DVL2, EDAR, EFNA2, EIF2AK2, EPHA3, FAS, FBXW7, FGFR1, FGFR2, FKBP4, FOXN3, FTSJ3, FUZ, FYN, FZR1, GABRA4, GATB, GCFC2, GCLM, GGT1, GGTLC2, GNAI3, GPC1, HACE1, HDAC4, HHATL, HMOX1, HNRNPC, HOXA11, HRH3, HYAL1, ID2, IFT25, IGF1, IL10, IL12RB2, IL23A, IP6K2, JAK3, KAT8, KCNAB2, KCNQ1, KDM2B, KDM4A, KIF1B, LHX6, LIMCH1, LIN28A, LNPEP, LTF, LUC7L, MAEA, MAP2K7, MAP3K9, MAPK1, MARK4, MAU2, MCCC1, MCOLN1, MCUB, MECOM, MEF2C, METTL1, MKS1, MRE11, MSR1, MT3, MTHFD1L, MTMR2, MUL1, MYCBP2, MYLK, MYOC, NCF1, NEDD4, NEDD4L, NFE2L2, NFKBIA, NIPA2, NOS1, NR1H4, NRCAM, NRDC, NRP1, NSF, NTSR1, NUP133, NUP160, OPN3, OPRK1, OR5F1, PAFAH1B1, PAX6, PAX7, PBX3, PDE4C, PDGFB, PER3, PFKM, PHF20, PICK1, PIK3CB, PKD1, PLCD4, PLD1, PLEKHB1, PLEKHG6, PNPLA3, POLA2, POLN, POLQ, POLR2C, POU1F1, PPARGC1A, PRDM1, PRKACA, PRKAR2B, PRKCQ, PTPRC, PUS7, PYGM, RALA, RANBP3, RCOR1, RDX, RHOA, RNF123, RNF13, RNF4, RPL6, RRAGC, RUNX2, SARM1, SART3, SCARB1, SCIN, SCN2A, SDCCAG8, SEL1L, SEMA3C, SIRT2, SLC17A7, SLC18A1, SLC25A22, SLC8A3, SMPD3, SNAI2, SNAP91, SOX8, SPA17, SRRT, SRSF9, STON2, STXBP3, SYDE1, SYNE2, SYNJ2, TAF2, TBX21, TCERG1, TEKT2, TFAP2B, THOC1, TIMP2, TMED2, TMEM38A, TRHDE, TRIM37, TSG101, TUT7, UBE2D4, UPP2, USH1C, USH2A, VCAN, VCL, VPS35, WDFY1, WDR62, WNT11, XCL1, YKT6, ZNF207
